Paper: PMC3239358
Source: Rummagene, which extracts columns of genes from supplementary tables. Genes are given as human symbols even where the study used another organism, and not in the table's order.

Column: ar3423.nxml--Gene
Caption: Nine rabbits were euthanized **2**  Oligonucleotide primers used to assess gene expressionAggrecanCOL1A1COL2A1MMP-3ADAMTS-4ADAMTS-5GAPDH
Genes (5): ADAMTS5, COL1A1, COL2A1, GAPDH, MMP3
